Paper: PMC9772259
Gene lists read by software from the paper's tables and supplementary files (Rummagene). Names were converted to human gene symbols, whatever the organism studied; row order is not kept.

Column: Table_2.xlsx-Supplementary_Table_2-Supplementary_Table_2
Caption: Click here for additional data file
Genes (2305): CCDC88A, SLC15A1, BAZ1B, VEZT, INF2, SIK2, AICDA, ACAT1, CARD6, ZMYM1, THADA, EXO5, AP5S1, KLHL6, AEBP2, IMMT, TMT1A, ANXA6, REV1, S100A11, RPS6, PDE8A, CYTH1, RGS2, P3H1, CFAP263, VPS51, DAAM2, SDCBP, SPOCK2, DYNC1H1, ACBD4, COA4, FBXO21, SLC35E3, STRIP2, WDR82, PTGER2, UROS, ZNF831, CXADR, MSL1, EIF2AK3, MTRR, WDR75, RAPGEF2, EXPH5, POLR3A, ZKSCAN8, ZNF287, SLC28A2, TBC1D24, LRP2BP, COA6, SH3GLB1, USP35, OXA1L, HECW2, SUGT1, YLPM1, HERC1, TAF1, LTV1, OLFM2, WDR74, CHCHD4, GFOD2, CDV3, WLS, OCLN, SLC22A4, OLFML2A, USP45, BABAM1, PBX2, TMEM87A, RPGRIP1, PER2, FEM1C, PDIA3, CCNB1IP1, IER5, PREPL, IL18R1, COX6B2, MDH1, SPATA9, ATP9A, WDR3, ATP9B, CD40LG, RAB24, ZSCAN25, PPHLN1, HDLBP, CNPY4, PTGR3, ZNF248, CEP250, CRISP3, TMEM38A, IGIP, TDP2, CCT3, EVL, NEDD9, GSPT1, CARD16, DENND2D, RWDD2A, PRPS1, NDEL1, FPR2, ARIH2, MRPS16, RPS28, NBAS, TXN, TMUB2, EXD1, TMEM140, PGCKA1, XRCC2, NSUN2, GHR, LRIF1, MARVELD3, FARS2, MED11, KIF2A, UBR1, B4GALT5, PRKCH, DHX33, ZNF429, ZNF800, TTI1, MRPL13, SLC9D1, RBSN, PRMT5, BTBD6, SLC6A4, CBS, GRAMD1C, RAD17, ANKRD10, APBA2, STEAP2, HSPH1, PDCD2, CDKL5, MRPS9, ZNF146, UFC1, ALG1L2, KLF13, MSMO1, TNPO3, MATR3, CLK4, KIFC2, TMEM71, TMC6, CREBL2, SAXO6, PER1, KCTD15, PPEF2, POLA2, ZDHHC24, BAG1, LSS, UQCC1, THOC2, HNRNPH1, CIRSR, PUS7, NME3, MAF1, SLC43A1, MYO1G, NHLRC2, NEDD4L, SLC35D2, BROX, RELL1, SRBD1, VPS9D1, ZNF438, ZBTB24, CPEB2, SLIT1, CAPN15, UBXN2B, DNLZ, TRAM1, LBH, ZNF451, PADI2, ZNF263, CCR3, FOXP4, SLC25A12, RPS4X, GPLD1, G3BP1, PPOX, TBC1D9, TSGA10, SLC2A8, TBC1D4, ZNF121, SGCB, DDHD2, STK16, BIRC6, HJURP, IRAK1, PRMT1, USPL1, KREMEN1, SOWAHC, SLC25A30, TBC1D9B, CA4, PGD, C5AR2, DVL1, AACS, AAK1, GRAP, SAMSN1, PLEKHA8, PHC3, GSAP, HDAC1, TRIO, TYW1, ARMC9, PTPN4, CYB5R3, LONRF1, SNX5, RABGAP1L, LRIG1, HSP90B1, TUFT1, SDR42E1, CLASRP, RALB, MAPKAP1, CANT1, UHMK1, ARID2, ZNF487, NAA25, DNAJC3, NRIP3, YIPF1, MALL, MSRA, TSFM, ANO6, EML4, LAMTOR5, ANXA1, NAV3, CFAP97, BCL2, COG2, SLC26A4, SAP30, KPNA3, KBTBD7, EVA1C, ACP1, MBNL1, CLSPN, MTRF1L, HEATR6, NUDCD2, SPATA7, EMP3, CHD6, AVEN, MTFR1, MAK, COG5, MKRN1, LPCAT3, RCC2, PLBD2, TRPV2, THEM6, CSNK2A1, TNS2, LIPA, OPA3, PGS1, SYNE1, RNF13, PCDHB9, HYCC1, NUP93, NAPEPLD, ARSA, KIF27, CRYL1, CCDC28A, FAF1, DHX57, SON, NDUFA7, OSER1, HRH4, RFC2, LITAF, MAP3K5, AMN1, SETD7, SERBP1, PCM1, TRIM37, CEP290, ANAPC5, IGF1, HINT2, RAB7A, MLX, MSRB2, TMEM120B, RAD50, RPL18, ACTMAP, HYCC2, RPL37A, SRGAP1, NAGA, SIAE, ASPSCR1, DDX50, MS4A1, RPL6, NPAT, ACOX3, JMJD6, PHACTR1, PAQR5, CNOT1, PDS5A, INO80, BCL3, CD300LG, SNX11, AFF2, POLR1A, OSMR, LNPEP, PON2, IFFO2, RALGDS, IMP3, DNAJC10, KLHL8, HELZ, HERC2, AXL, PAN2, ABCA9, NAGPA, SPNS3, EIF3B, TRMT2A, POFUT1, SPC25, RUNDC1, NDFIP2, SLC25A44, PEX3, CHRNB1, FBXW11, ZRANB3, APPL1, GRPEL2, IMPDH2, MOCS2, PRRG4, P2RX1, XRCC6, MTERF4, ZDHHC20, RASSF1, HYOU1, GLUD1, RPRD2, RPL15, GTPBP4, EIF2S1, OSBPL2, CCDC9, OXCT1, GAB1, FRYL, GPR155, CCNJL, LRRC4, DSEL, EIF2B5, MGA, ERC1, PLEKHG6, BLOC1S2, DUS1L, RPS15, B4GALT4, STX5, USP49, TECPR2, FAT3, RABL3, DSG2, EXOSC10, RASGEF1B, ABHD11, HSD17B12, PIWIL2, ABHD5, BPTF, TCP1, NECAP2, KAZN, PFDN1, KDM4C, RNF207, UHRF2, PCGF3, SMARCAD1, MRPL17, GRTP1, ACADS, CDC37, TNKS2, LRRC28, MRPL18, NAP1L4, ISOC2, RBP7, ADIPOR1, RBBP7, EIF2AK2, TUBA4A, TRAF3, MFSD11, CSE1L, LETMD1, PLEKHH1, SRP72, GTF3C3, THUMPD3, NISCH, TMEM192, ELL2, TAF4B, TMEM161B, DYSF, FPGS, CSGALNACT2, GTPBP3, IRAK3, SMAD3, PWP2, BRIP1, SACK1B, MBOAT2, SH3YL1, KCNJ15, MRPS5, ZMYND11, DRG2, CD8B, DHRS4, PFKP, UROD, EIF3G, MRS2, RHOC, CHST15, APEH, NQO1, MED13, DOCK4, INPP5B, OXSM, ZNF507, LPIN1, EHBP1, PES1, SLFN12L, NFIL3, SERPINB6, DSG3, GARIN1A, AKR1A1, UPK1B, FLNA, IRF2BP2, CFAP74, CDK5RAP1, NACA, ALDH1L2, ABHD6, ABHD10, AIM2, ZNF692, RRM2B, CANX, RRP1, DNMT1, ZBTB25, RUVBL2, PNPT1, KMT2A, USP34, GDE1, ZSCAN21, RHOBTB2, ALOX5AP, ARSG, IPO5, ATRN, STAT4, ZBTB10, LIN28A, ABCF2, MAPKAPK2, ERGIC2, BTAF1, SLC10A7, SPATS2L, RAD51C, BBS2, MAN2A1, TMEM260, POLR3H, ASB8, GIMAP8, GSTP1, MRPS27, TNIK, HMGB2, XRCC5, CCT6A, KANSL2, TRIM25, LRBA, PDE4C, SYT2, ACAD9, WDR6, HEATR5B, MGAT5, SLC25A15, PRKCQ, RPL19, ZNF623, MRPS28, CSNK2A2, TNF, TMTC1, ZBTB16, CLASP2, M6PR, RNH1, DNAL1, KIF3C, IKBKE, METTL3, ASRGL1, P2RY10, TMEM43, NQO2, CR1, SNX29, LACC1, KIF9, HIBADH, DDX56, TRAF1, TAMM41, FOS, CCDC14, DDX1, TMEM248, POLR1E, ARRB1, CAMSAP1, NR6A1, PGLYRP1, B3GNT2, MYO9A, CYBB, IL1R2, PITPNC1, APBB3, ATP13A3, MAP4K3, MCTP2, WDR43, CCT4, AKAP11, RRM1, RPS2, NARF, MYO16, TRIM45, VPS13C, PLAUR, NKTR, LMNB1, PLOD1, DCAF12, UTRN, PFKL, CALR, SUN1, AGA, CD9, HLA-DRB5, MAN2C1, RPL13, FKBP5, NCOR1, ELAVL1, TOR1AIP2, SAMM50, EIF3D, RBM47, S100A8, HDAC9, TUBGCP6, PRKAR1A, SLA, TLCD2, CAPRIN2, IBTK, RCN1, CDK5R1, QSER1, EIF3A, NFX1, GPRASP1, KANSL3, TMEM185B, SND1, ERF, NPHS1, ZNF341, ABHD4, SQSTM1, LY6G6F, IL27RA, ZNF286A, ZBTB42, SCO1, GPR137B, CCT8, RIT1, CSRNP1, BTK, UGT8, MAP1LC3A, VNN1, LANCL1, ADNP, MAPDA, ATP10D, ST6GAL1, PFKM, EEA1, TTF2, PIEZO1, TMEM129, SOS2, NFKBIE, ITK, CIPC, AHCYL2, KCNJ5, OTUB2, RPSA, BARD1, SLC25A19, GUCD1, SPTBN1, PLXNA2, PEX7, SMYD2, FAM114A1, ANK3, PHLPP1, AQP9, UBE3D, IRF2BPL, CHD9, F5, TTC13, MAEA, PDCD7, YTHDC2, RPL10A, ZNF665, NUP205, MAP4K5, LAMP2, CHMP2B, CRTC3, DHX32, MCM3AP, SLC39A9, DIDO1, MSANTD2, LRRC8C, LRRC57, GNAS, POLR3E, ANKIB1, BCL2L15, KDM5A, SMG1, MRPS7, TUBD1, HEXA, GTF3A, GCFC2, MTG1, ZCCHC17, SLCO4C1, PRMT7, NBEAL1, LGALS3, FANCA, ADCY1, FRMD3, WDR7, AGK, PRDM7, NSUN6, HSDL2, TRAF3IP3, POLR2F, ATP8B2, RBX1, GLI1, MSRB3, SETD3, C3orf62, PCYOX1L, HSPA4, HELB, KBTBD12, PALB2, SHROOM4, SPICE1, S1PR2, CCPG1, SEMA4F, RPAIN, USP14, NME8, ZNF554, RPS23, CD226, BCDIN3D, COMMD3, TMCC3, NRIP1, VAPA, PTP4A2, ANGEL1, SFXN5, MON2, EEF2, BLOC1S1, CCDC167, PUM1, SART3, PAG1, SLC14A2, CHMP2A, MCOLN2, IMPACT, SELL, PARD6G, TRAF5, ZNF674, TOR1A, CDK14, PTGES2, ORM1, PRMT3, FRMD4B, PKD1, PHC2, GMPS, UQCRC1, STK39, FUCA1, KIF13B, MFHAS1, SMYD4, DGAT2, ZIK1, DHRS3, PHTF1, PHKA2, TFRC, ZNF681, SYAP1, WDR33, NIPAL2, TGS1, CERS6, INPP4B, DNTTIP1, VPS13A, LZTR1, MBD3, SFPQ, FRAT2, ARHGAP31, HMGA2, CWC25, BEST1, CADM4, ZNF337, MPZL3, ABAT, RHOT1, SWSAP1, CD82, PPAT, ALG13, HLX, PLEKHF1, KLF12, CEBPG, PHKB, DDOST, KCNH7, ASB2, MCEMP1, ZBTB44, NEK5, XPO7, FNIP1, HLCS, ANKRD6, SPATS2, ZNF460, UBAP1, RNF185, HEMK1, SLAMF1, IL11, MYBPC3, STXBP3, LONP1, DAP3, TRIM39, AGO4, IKBKB, ITGB4, POLG, FBXO27, CBR1, RBMS1, KCTD2, ITPR1, SLC35D4, ARFGEF3, SEL1L3, ELMOD1, HAL, IER3, THBD, GALNT6, FAM174A, MLH3, EIF4G3, PGM3, S1PR1, PARVB, SYTL2, CLIP4, LILRA6, ENAH, LBR, KLHL42, STX18, ACAT2, SNAP29, PBRM1, SLC4A7, MZT2B, RBMX, ITPRIP, POP1, ATAD2B, DHX35, EPHB4, AK2, SLC5A3, ATG101, STK25, BCL6, ZNF608, SESN2, BMAL2, RPS20, ACOT2, PPP1R10, CYLD, ARMC6, NCBP1, RBM43, AK4, IQCB1, SLC40A1, ABHD12B, CABP4, YWHAG, C3orf38, ARRDC2, ULK1, PABPC1, PDXDC1, ZBTB11, SRPK1, UBFD1, CACNA1E, STT3B, UBLCP1, FYTTD1, IRS2, ACLY, ANKLE2, SMC6, ADCY4, QTGAL, IARS2, MGAT4A, OSBPL9, MSRB1, PER3, SCFD2, LFNG, TXLNG, DEPDC5, ATCAY, RAB21, PKNOX1, CNEP1R1, CNTRL, XRCC4, HARS2, DDX10, ICA1L, MOGS, TUBB1, GTF2H2, TYSND1, TSLIG3B, LPIN3, WRNIP1, TMEM120A, MAPT, ILF3, SAMD3, ZNF839, ZNF395, LMTK1, ACSL5, MLYCD, KLHL2, FAM217B, RTTN, CCDC30, ENDOD1, LMTK2, SKIC3, BCLAF1, YARS2, DOK2, BCL11B, SLC39A10, GOLGA3, MTA2, CST7, LHPP, CHD1L, SEC14L2, ELL, ZNF551, ARHGEF6, ANKRD27, FBXL13, TPD52L2, SLC25A3, IQGAP2, SESN3, TAF1B, U2AF1, EPHA1, API5, RANBP2, SLC38A6, ADH5, VPS13D, TSTD2, PDZD8, CHMP1B, SBF2, SLC67A1, ARPC5L, ASPH, HACL2, ANKRD44, SLC7A14, CD84, PRR11, GPX1, BRWD1, INMT, SLC38A1, CSAD, EMG1, NEIL2, N4BP1, DRAM2, ZNF691, ODC1, NDC1, S100PBP, MAGED2, OTUD4, GALM, CD55, SDAD1, ORMDL3, TREML4, THUMPD1, R3HDM1, AIPL1, NRROS, UBE3A, UBE2Q2, MBNL2, MCPH1, SLC36A1, PCGF5, NTNG2, MXD4, TUBGCP5, KCNJ2, GMEB1, CYB5R4, TBCCD1, DNAJB5, SUPV3L1, POLA1, CRX, NCF1, AGPAT3, DUSP14, NT5C2, GON4L, WDR77, RYR3, ZEB1, LUC7L, CHEK2, CGNL1, RPN2, GRSF1, KAT7, PICALM, IDH3B, SLFN5, RPS19, ZNF45, PNP, ANKRD39, RTCA, NUCKS1, RIC1, RPL32, FAM20B, BCAP29, APRT, GPR35, ST6GALNAC2, TTC23, MDN1, TYW5, GLG1, EIF3L, THAP11, TEX264, RAPGEF3, MPHOSPH9, FARSA, MRPS14, TPP2, TEKTIP1, ALKBH2, STRBP, CD59, TFAP4, TSEN54, GDPD1, ENO1, ADARB1, NFATC2, PTPRN2, BCL9, DHX15, UBE2B, ORC6, SF3A3, OPRM1, FBXO7, CLINT1, LRRC41, KLB, QSOX2, SVOP, PPP3CC, SLC22A23, CHI3L1, DONSON, ZNF664, SRPRB, MCM5, UBE2G1, NMT1, WDR81, RPL18A, CLEC4D, TBXA2R, DGKG, BRI3, PTDSS1, TOR1AIP1, PHF14, EXOC6, SNRPD3, DLAT, PIM1, UTP15, ARHGAP35, RDH11, PMS1, ESYT1, RILPL2, FOLR3, DDX31, GREB1, MCMDC2, CKAP5, HLA-DRB1, CTBP2, CYP4F3, ENO2, EXTL3, USP6NL, CKAP4, DENND4A, THOC1, EXOC7, SIDT1, NMNAT1, HMGXB3, GMCL1, RAB5A, XPO1, TMEM45B, CD200R1, RHOH, VPS36, PPP1R3B, CTNNB1, SMG9, ABLIM1, ARHGEF18, GBP6, TBC1D31, DAND5, CDK13, BOD1, SLC38A7, DENND4C, LAT2, RBM38, PADI4, IFT56, MRPL24, SPIN1, OCEL1, WDR11, BSDC1, AP2M1, ERAP1, YBX1, ALDH3A2, CAMKMT, MANSC1, IPO7, WWP1, C9orf78, COG3, CEP95, SLC35F1, URB1, NFKB1, ACYP2, SERPINB1, INPP4A, ZC3H7B, NAA15, RPAP2, ACTL6A, ABCA1, CEP350, FARSB, USP54, TRIB2, ZFP90, TREM1, ST3GAL4, MANEAL, RASGRP1, CNST, PHF6, RPS11, TTC3, ANKRD22, SLC35D1, SEC61A1, MBTPS1, EXTL2, CHCHD3, MEGF9, INIP, BCL10, PHF21A, NUDCD3, BIN3, JDP2, RUNX3, FBXO38, TNFAIP6, LIN54, TCTN3, ZCCHC8, TRIQK, COQ7, HECTD1, MPV17L, CCDC93, IFRD1, NEK2, CASD1, TSHZ3, FAM168B, ELP3, GALNS, HACE1, PTER, ENTPD6, SQLE, IL10RA, BLTP3A, TLR4, MGAT4B, PHYHD1, MOSPD2, ZSWIM4, PRR5L, HPS3, UBQLN1, SNX12, DSC3, RBM6, EFNB1, BBX, AZIN1, ELAC2, ATP1B4, ABCC10, PPIE, ZBTB8A, QPCTL, LY96, U2AF1L4, SV2B, STAC2, KIFAP3, AKIP1, CYSTM1, CCDC6, PRUNE2, LILRA5, PRDM4, EEF1D, C1RL, SOAT1, GAL3ST4, CWF19L2, DNAH17, AASDH, ATP1B2, CEP85, THOC3, ICE2, NATD1, FAN1, ALDH16A1, TP53RK, TERF1, NOL8, HTT, BRCA1, TDP1, SLC22A15, DRAM1, TRNT1, CEBPZOS, ELF1, NHSL1, NOC3L, RBM34, PKN2, RPL3, KIAA0040, QNG1, WDFY3, EEF1G, LIN7A, CPED1, GYPC, USP31, POLR1C, RAP1GDS1, IL18RAP, CD46, ZFR, ATP2C1, MCC, ZMYM4, PRELID2, BMS1, SYNE3, ZFP1, MRPL19, WDR36, MLF2, RRP1B, ZFP37, SLC4A10, STT3A, IFITM2, CAV2, DUSP7, CALM1, RABL6, COMMD2, TNRC6A, RPS14, PRP4K, ARHGAP10, ARID1B, NLRC4, NDUFA12, PRKCZ, TAF8, NLRP6, ALPL, SFTPB, CDADC1, ZNF526, MAPK14, PLOD3, ATG16L1, RAB33B, KIF24, POU2AF1, SYNJ2BP, TP53INP2, USP4, MYB, MAP2K4, SLC18A2, TMEM245, TMX4, MTG2, MAP3K4, SEMA7A, LIN37, SUPT20H, MZT2A, CCT7, MRPS12, LDHB, NAMPT, DIS3L2, RILPL1, AKT3, SMAD2, GLIPR2, TMEM17, ASCC3, NHLRC3, OGT, AGPAT5, SMPD3, PRMT2, MYH10, IL1RN, TXLNA, TRAPPC11, ACP5, SLC45A3, GABARAPL1, TC2N, IKZF2, BMX, RPL23A, UNC13B, ACSL1, OXNAD1, ASPRV1, SLC11A2, APH1B, ZBTB20, ZNF706, RPS6KA4, IDE, APBB2, ACSF3, WDR70, TP53I11, JMJD4, FUT8, MPHOSPH6, EIF4B, SIPA1L1, TOP2B, ALKBH8, TBC1D14, PIP4K2A, CHP2, MAN1A2, WDR55, GNL3, ITGA6, CHMP7, MSI2, HLA-DMA, ARID3A, RFX5, NUP133, ZBP1, CMC1, OSBPL1A, LOXHD1, KDM1A, EPCIP, VCPKMT, ASB7, GOSR2, PACRGL, CPNE2, F13A1, PLSCR1, GLMN, REPS1, MPRIP, B3GALT6, CAMK1, HDC, PDSS2, SLC9A8, DHPS, MFAP5, CGGBP1, MLH1, ACTR8, HSPA9, SBNO2, ZSWIM1, BNIPL, UTP6, TTL, FYCO1, DCPS, HEATR1, STARD3, TBKBP1, METRNL, SAMD8, TTI2, PROSER1, MYLK3, RUFY3, RTCB, MACC1, ECSIT, LRIG2, UBA2, LYVE1, DDX47, FUT7, PPP1R8, GNG7, AQR, NGRN, IL1R1, C17orf75, SLC7A6, TOR1B, NUP210, RAB27A, MXD3, ZNF865, TMEM242, VPS35, MAP2K6, SYT15, ARL8A, LGMN, PEX11A, EIF4G2, SEZ6, HNRNPH3, GUK1, GOLGA7, SH3BP5L, IFT22, GAS2L3, MGAM, N4BP2, PHLDB3, TTPAL, PUF60, AMIGO2, SNX19, ZFYVE26, SLC20A1, RFTN1, DHX9, PDE4DIP, ZSWIM6, ATP2C2, SYTL3, OSM, MACF1, GPANK1, ARID4A, NCOA2, DPH3, NOL10, TBC1D15, NFATC3, TUBB6, HAUS4, UTP14A, SKA1, FBLN1, UBE3C, ERLIN1, KLF9, LDLR, NOP56, UBXN11, CPM, SMYD3, IL5RA, ZNF324B, SPG7, GALT, TMCC1, BIVM, DYNLT1, CSDE1, HPS4, RAB44, HAPSTR1, TG, MMS19, NAP1L1, SUMO3, FOXRED2, NWD1, XPOT, DAAM1, GBA1, PPP1R15A, COMMD7, ZNF740, BRAT1, QPCT, LIAS, TRERF1, XPNPEP1, LSG1, PTTG2, CD47, MMP9, CCDC78, TPPP3, ACSM3, USP40, GORAB, GNL2, ANO10, TRAP1, PLIN3, TMEM236, HINT3, BTBD3, DNPEP, PREP, ZFYVE19, TONSL, PLCD1, RASA3, SUSD3, WDR17, ARL2BP, ASTE1, FGD4, EXT2, ORAI2, FBXO17, CSPP1, BAZ2B, NLRC3, FADD, GAS6, PTGDR2, KLHDC8B, CDR2, RPL12, GATA2, CMBL, CAST, TRMU, NABP1, MAFG, TMEM91, CETN3, ANXA3, GINM1, ATPAF1, PPP2R3C, CRISPLD2, BRD9, APMAP, GATC, IRF3, USP10, RFC1, GUCA1B, ZNF281, PDP1, NIPAL3, SERPING1, NUP88, KIF1B, CUBN, PMF1, FBXW2, RPL37, GRAP2, POLR1B, PYGB, SWAP70, SFI1, IKZF1, OXSR1, GRM6, TUBE1, GPX3, PPP1R16B, ADCY7, WNT7B, HSPA8, ATXN10, GALNT5, DPYSL2, PRDX1, ETS2, GNG4, REEP5, MILR1, ZNF736, ECHDC3, TNFSF13B, ANAPC7, MALT1, CD177, UBOX5, DYRK2, PDE7A, NR4A1, RORA, TCEA1, SUN2, SLC25A36, AGTPBP1, SRSF1, XYLT2, ARFGEF2, EFTUD2, PDLIM7, C12orf43, MXD1, UBL4A, MYO19, KTN1, ARHGAP11A, HTATIP2, SLC6A12, TIMM21, TSPAN3, RNF144B, OSBP, MMP25, XPO5, TRAFD1, ARL6IP4, EXOC4, CHSY1, ZNF239, MBOAT1, GSG1, ADAMTSL2, KIF18B, BASP1, MEA1, MTFMT, RPL14, TPI1, KIF13A, CCND2, TMED10, ZNF207, ICAM2, TSPAN2, AP1S3, TCF12, ATP2A2, NPL, CPAP, TMX2, RPL4, GPR141, TRUB2, RPGR, PRELP, ZSCAN22, PAXBP1, C19orf38, PRKCA, TBC1D30, MELK, SAT1, FZD4, HSP90AB1, USP37, GEMIN8, C10orf88, ST6GALNAC6, HNRNPDL, ZNF250, PTPN14, LYRM1, DDX54, CENPB, PDP2, ITPKC, SHPRH, DDB1, NLRX1, PIH1D1, RBM15B, BCL2A1, PKIB, IFNAR1, ANAPC1, OPLAH, SMIM14, GIMAP6, AAMP, MYCT1, SMG6, L2HGDH, ECT2, CEP192, TNPO1, CHID1, WRAP53, COQ10B, STRADB, SLC26A8, KLHL30, PLIN5, EMP2, KCTD7, SLC29A1, HP1BP3, ANAPC4, CAMP, IFNGR2, CDA, NVL, CTBS, ZDHHC4, ABCC5, CDK6, ITIH5, CCDC127, CKS2, EXD2, MARCKS, TMEM106A, ZBTB14, DISC1, CUL1, VDR, APOL1, PHF23, GEMIN5, TANGO6, DCTN4, PELI2, CARD9, NUP160, TRIT1, DYRK4, BMAL1, MYCBP2, UBB, POMT1, OSGEP, TREML2, SRA1, PPP1R3D, CPA3, TTC21B, UBN1, RBBP4, TSG101, DDX19A, KLRG1, CTNNBL1, RPS25, TOPORS, AFG3L2, CCT5, DYNC1I2, METTL23, ZZZ3, ELP2, BKGD, PFDN4, NSD1, NDUFA10, MAPK3, PLD4, TAF5L, ANP32A, PPFIBP1, ADCY6, HMG20A, ZNF34, SKIDA1, NUBPL, ARMC7, PRKAB2, PRPF6, CATSPERG, SLC27A4, PIKFYVE, CISH, NOA1, ZDHHC18, PTCD3, PIGR, GNPAT, RUNX1, STX4, SHMT2, EXOC2, PRR14L, USP24, CPEB4, BRIX1, TSEN34, IDH3A, NDUFB6, NDST1, MFSD12, POGK, MYEF2, URGCP, LCK, HLA-DMB, NONO, TUFM, GSTM3, GPR27, CD151, GPATCH2L, SLC8A1, UFL1, TMTC4, TBC1D12, PRKD3, FKBP8, VIPR2, CNOT2, ITGB7, SLC41A2, ITPR2, FNIP2, CRCP, RAB35, CLNS1A, MTR, NCKAP1L, UNC5A, FH, DMC1, ATM, MME, KCNA3, TRIP12, NFKBIB, STK32C, ARK2N, ARID5A, AHR, CEBPD, CLEC4E, IL7R, GPD1L, CREBZF, NR3C2, RIC8B, HDHD2, SNRPD2, CLCF1, RRP8, SIGLEC9, RPS5, DHRS9, GANC, CEP97, SIPA1L2, WNK3, FNDC3A, EID2, MREG, TSPAN6, IKBIP, TANC2, RASGRF2, CCDC71L, TNFSF14, SEC31A, ACKR3, TIPIN, PARG, CDK19, ZBTB40, CTSC, DDX51, TYROBP, CUL9, ARG1, PLCXD1, KIF1C, XPO4, FBXL18, DCAF17, KBTBD6, PNPO, RNASE6, FAM227A, POLRMT, APOL3, IPO8, DDHD1, KCTD6, TCTA, PCBD1, ITGB1, ADAM9, ACAD11, TGM3, STAMBPL1, COQ6, GCA, MLEC, TRAF3IP2, MAP3K9, NR1D2, SCAMP4, BORA, SNRNP40, LRPPRC, HNRNPR, RNF149, AHNAK, ZNF318, MYO10, RRP7A, SGSM3, CXorf38, SLC7A11, TRAK2, OPA1, PCCB, CD81, CXCL16, FBXO45, PYGL, SNIP1, DOCK10, GFER, PPP1R12B, TCF7, TEC, CCDC50, MCM3, CD101, D2HGDH, GLOD4, MAP3K1, TIMMDC1, PHF12, POR, HDGF, NAIF1, RPS6KC1, KRIT1, VPS45, SGSM1, UPRT, KIAA1958, AFMID, DUSP1, EFCAB11, PGM1, KLHL36, ILKAP, TMED3, NOMO1, CPD, MYO5C, CD28, PELI1, CYTH2, IFITM3, DRC8, BTBD10, IMP4, SNAPC3, ANKH, PAIP2, ZNF483, SUPT16H, SRSF6, FAM53B, SSRP1, NRXN3, PCID2, PRDM1, DHRS13, SREBF2, ELF2, CAPRIN1, ABHD14B, RAB36, TCAIM, SYDE2, AK3, RPE, SAE1, LRCH3, SLC67A2, ZNF569, DDX18, RAB23, ACP6, SLC25A38, MCCC1, ATR, LEO1, NUP155, DDX21, SMAD5, HSPBAP1, GGPS1, TAF2, ST6GALNAC3, CCDC88C, MRPL55, AKIRIN2, SNRK, LRG1, TMEM106C, ACSF2, CAND1, SFXN4, SRSF7, PSPH, ATG2A, ERMP1, FBXO6, FAM124B, SIT1, ST3GAL5, DOCK9, DYM, SNAP47, PRDM5, SIGLEC8, FKBP9, ISG20L2, PITRM1, ITGAV, ACADVL, TPGS2, NAA35, ITGA4, UTP20, UBE2D1, PBLD, ATP6V1C1, GALNT3, CLPTM1L, FLOT1, DNAJA3, ARL11, CDH23, SNTB1, LY9, ZAP70, ZC3H14, ST13, KNTC1, LPXN, CACUL1, CLP1, TADA2B, FMN1, GTPBP1, FCRL1, NNT, IVNS1ABP, MMS22L, FYN, YPEL5, PSMC4, PEPD, BBS9, USP5, RAPGEF6, HCFC2, DMXL1, CPQ, DMTF1, ESYT2, TTC27, PLCG1, CUL5, NPC1, CAMK4, GYG1, URI1, ACACA, RABEP1, MTDH, BCKDK, GIMAP1, AGPS, FBXL14, CECR2, PAPLN, VAV3, MYCL, CYB5A, IFT27, GPR180, PFKFB3, PRDX6, TTC5, WEE1, AP5B1, DDX6, TYW3, FBXL4, FPR1, ALMS1, DOCK11, SNX30, BCOR, YIPF4, RALBP1, MCTP1, DDX24, RBM19, L1TD1, DNAAF2, C7orf25, SSBP4, CALU, RPL38, RFX1, IRF8, NOL11, FUCA2, TMEM116, BAIAP2, CDC16, KIAA0825, SDC2, KALRN, SLC11A1, UBXN6, TATDN3, PCSK7, METAP1, WAS, FLNB, PANK3, TTC17, SERINC3, PIAS1, ALOX5, NEK8, ARHGAP19, PYCR2, PDHA1, SEMA3E, PLIN4, MCF2L, POLE3, CACTIN, CTCFL, CYB5B, RBM4B, FGD2, RPL7L1, BDP1, MSL3, MLLT10, ABHD14A, SCP2, GALNT10, SMARCE1, ALPK1, SPTAN1, IL16, DLG1, RYR1, LRRC74B, KIAA0232, KRR1, FAM161A, LIMK2, CUL4A, CHRNB2, POMK, FUBP1, LSM4, TBCK, LRRC27, DROSHA, CAT, IPMK, TMEM223, USP11, GLS, TMEM50A, CACNA1D, GRHL1, CNBD2, NMI, TIPE1, SEC14L4, SUSD1

Column: Table_4.xlsx-Supplementary_Table_4-Supplementary_Table_4
Caption: Click here for additional data file
Genes (80): CD14, CR2, ASB8, HDC, PPP1R3B, POMGNT1, DNAJA2, WDFY2, CRISPLD2, DMXL2, IFNGR2, MGA, SEPSECS, CHI3L1, SAMSN1, BRAF, PLAUR, SLC16A3, ARHGAP24, ATXN10, AK2, HLX, MXD1, RASGRP3, EEPD1, IL4R, ARID5A, GPR174, IL1RN, ETFB, MGAM, CERS6, USP40, ACAA1, SCRG1, SLC9A7, OGFRL1, ARG2, S100A8, MCL1, PTGS2, C10orf105, HP, FPR1, SOCS3, LGALS3, CPNE2, LMNB1, OSM, CLEC4E, IL1R2, CHD9, FPR2, P4HA1, TCN2, PMEPA1, PLK3, RNF185, NUDT4, CCDC50, ADAM8, MCEMP1, RAB7A, UXS1, MMP25, LCN2, LYST, MMP9, SNX18, MMP8, SBNO2, ANTXR2, PON2, LRRC25, BAIAP3, PPP3CC, FOS, JUNB, TBC1D2B, C5AR1

Column: Table_3.xlsx-Supplementary_Table_3-Supplementary_Table_3
Caption: Click here for additional data file
Genes (1020): DGKG, DUSP7, KIF3C, POP1, MLX, AAMP, ARL2BP, GIMAP1, TNFSF14, CLASP2, DNLZ, CLPTM1L, USP37, B4GALT4, DDB1, TPPP3, IFRD1, SRPK1, EEF1G, TSFM, MAEA, TCTA, GTPBP1, DUSP14, TGS1, WDFY3, ERLIN1, CFAP97, CPNE2, NUDCD2, FUCA2, PHLPP1, NDC1, CTBP2, USP35, NUP133, TXLNG, TCP1, PTPRN2, NGRN, DHX9, MSRA, ZDHHC20, TTC27, WDR70, LOXHD1, F5, GRPEL2, ODC1, CNOT1, CADM4, SEC61A1, PDZD8, SETD7, SNRNP40, IL18RAP, ITPR2, DNTTIP1, DNAAF2, TMEM260, IGIP, COQ6, SNX5, KBTBD6, CYLD, MAP2K6, GMEB1, CHSY1, PTGDR2, NOL10, GMPS, CSAD, CYP4F3, UBB, CHCHD3, ANO6, GYG1, FGD4, LSM4, NAA25, TFRC, PDE7A, SAP30, CST7, PLAUR, SQSTM1, RAB44, MLLT10, HDAC9, DPYSL2, SNRPD3, HTATIP2, ANKLE2, KRIT1, UNC13B, CPD, LRIF1, SYNJ2BP, IVNS1ABP, UTP14A, DHX32, RPL18A, HLA-DMB, FYTTD1, EID2, EIF3A, TPI1, SLC9A8, GAS6, HLA-DMA, SPNS3, RPL23A, ARMC7, RILPL2, DHX15, MCTP2, RBMS1, LRIG2, TPP2, PYGL, BMX, PHKB, RPS5, GNL2, ACP6, RPL32, ASB7, U2AF1, PFKFB3, NLRX1, SLC6A12, EIF4G3, ZNF281, RRM1, PELI1, ATP6V1C1, DCAF17, PPP1R10, SLC25A12, SRSF1, MTR, FRYL, IL5RA, PPP1R12B, LAMTOR5, PDLIM7, CCDC6, ITPRIP, NATD1, CLASRP, F13A1, SLC67A2, RPAIN, CLEC4E, RPS6, RNF144B, ESYT2, DUSP1, RPL6, MEGF9, TRIM25, CALU, RPS25, CREBL2, TXN, SDC2, MAP3K1, DOK2, RAP1GDS1, ATP9A, CCDC50, SPC25, UBA2, APOL3, SDCBP, U2AF1L4, IL18R1, CAMK4, FOS, POR, RPL38, SLC39A9, OCLN, SLC5A3, RDH11, MAP3K4, TRIM39, GSTP1, TLR4, COMMD3, TMEM120A, PLSCR1, NDEL1, AGPAT5, TANC2, SAE1, FKBP5, POLR1C, GPX1, ORM1, PRUNE2, PLIN4, DNAJC10, EPHB4, TRAPPC11, OPLAH, NACA, NFKBIE, PGM1, EXOSC10, ZNF341, AKIRIN2, KBTBD7, TCAIM, ARG1, DAP3, HMGB2, LITAF, RPS2, GRAP, LRRC8C, MRPS7, CCT8, KLHL2, AASDH, ITGA4, TAF8, TOP2B, IL1R2, IARS2, CUL5, DDOST, GPR27, MRPS27, IMP3, MAPK3, CHMP7, METRNL, SYT2, EXTL3, GPX3, TMED3, ASPRV1, NFKB1, ICE2, NPAT, CACNA1E, TFAP4, FNDC3A, HARS2, EIF3L, ADH5, CCDC9, MYO5C, IMPDH2, EIF3D, SF3A3, NNT, PLEKHA8, ELL, MTA2, SOWAHC, MAFG, VAV3, MGAM, ZC3H14, ERF, NUP93, ARHGEF6, FBXW11, AQP9, ACLY, NME8, PREPL, VPS45, LNPEP, STK16, C1RL, ZNF451, M6PR, PDS5A, JDP2, UBLCP1, CCNB1IP1, MLH3, PPP1R16B, IDH3A, MRPL17, SFPQ, TMUB2, GNL3, ZNF121, AP5B1, USP24, LILRA6, SERINC3, SUPT16H, FAM217B, RPS15, LDLR, BCL3, FPR1, EFNB1, ZNF263, PHTF1, RBX1, QSER1, FH, MAP1LC3A, GALNT3, TMT1A, DRAM2, NPC1, CLNS1A, AFG3L2, RPL18, PLOD1, IL27RA, MRPS5, PTGR3, PCGF3, HLA-DRB1, CSE1L, RFC1, AGA, PADI4, BRIX1, CCT7, EIF2AK2, UBE2B, ACADVL, HSPA4, PHF21A, EMP3, OPA1, TMEM91, ANP32A, FKBP9, TREM1, RPSA, MSRB1, IMPACT, SETD3, RPS6KA4, KLHL8, BMS1, MRPS14, BAIAP2, NARF, XRCC5, HDC, ATP10D, SLC10A7, URI1, CPA3, RPL4, KCTD6, GNG7, HEATR1, BLOC1S1, TSPAN2, SYAP1, RPL13, UTP15, NUP205, KIF2A, HSPA9, VNN1, SEMA7A, ITPKC, ZNF551, THUMPD3, B4GALT5, IL1R1, HDLBP, MYCBP2, XPO7, BARD1, KIF1C, GPD1L, NOL11, TNPO1, CPEB2, SAXO6, MYCL, UTP6, NAP1L4, NCKAP1L, ORAI2, USP10, ITGB1, TEX264, HLX, LIN37, LMTK1, CENPB, NDUFA12, DNAJB5, GNPAT, BAZ1B, FBLN1, PER3, CEP97, COA4, ALDH16A1, GATA2, ENO1, CNST, ST3GAL4, UBE3D, YARS2, SND1, BCL2A1, PADI2, XPO1, SLC9D1, LBR, OSBPL2, DHRS13, ACP1, DHRS4, DYRK4, ZNF438, RPL37, RBSN, KAZN, FBXO17, NAGA, CUL4A, KCNH7, OSBP, RPL7L1, ISG20L2, TMEM185B, SNX11, RABGAP1L, CKAP5, PPP1R3B, DOCK11, SNAPC3, TSPAN3, SLCO4C1, THAP11, WDR36, MDH1, NDUFA10, HRH4, RAB33B, EEF1D, DHX57, RPN2, IPO7, MSL1, RAB7A, ZNF250, RUNX3, SNRPD2, PLIN5, OXSR1, GLIPR2, RAB35, NFIL3, PGLYRP1, TGM3, IBTK, RTCB, PHC2, NRROS, ITGB7, SLC29A1, BCLAF1, CCT6A, GTF3C3, CAMP, EIF3B, ALG1L2, BCOR, TCEA1, NAGPA, CEP85, MEA1, SUGT1, SIPA1L2, S100A11, TRIT1, ASCC3, CLK4, EIF2B5, PEPD, CAT, MED13, TBC1D9, PCGF5, ARL8A, POLR1B, RYR3, CDV3, ZFR, RPS14, ACP5, TMEM248, SLC36A1, S100A8, CR1, RPS20, NOC3L, MSL3, PRDM1, IRS2, ZZZ3, UBAP1, MLYCD, SIGLEC8, CD177, TNFAIP6, MXD3, ZBTB16, C3orf38, PHKA2, ARHGAP31, MRPL13, IFITM3, KCTD2, NCF1, XPNPEP1, ZNF692, PKNOX1, GRSF1, NBAS, ANAPC5, THOC1, FAM124B, PBX2, CD101, SMYD2, PPP1R8, ACTR8, CAPRIN1, APMAP, LIAS, TCF12, AHNAK, KDM1A, SMAD2, SLC67A1, BORA, DENND4C, PHF12, CHCHD4, CNEP1R1, ZCCHC17, DMXL1, MYH10, AICDA, RBBP4, MMP25, RAD50, SLC45A3, KREMEN1, LRRC4, FRMD4B, MTDH, CPED1, MAN2A1, PRDX1, SAMSN1, CEP192, VPS13C, TREML4, GIMAP6, BIN3, RALB, TAF2, EIF3G, GLS, KLHL6, KIF1B, SYNE1, ATXN10, EIF2AK3, SOS2, DYSF, SMARCAD1, SUN1, GABARAPL1, IPO5, DDX50, P2RX1, TMX2, BRI3, CD28, MALT1, HEATR5B, WDR43, DDX18, CCDC127, SHMT2, PBRM1, KANSL2, PTCD3, MCPH1, MCEMP1, ANAPC7, NOP56, CWC25, SCP2, PAXBP1, NDST1, STX4, PHACTR1, IRF8, ANAPC1, PRKAB2, OXA1L, TTPAL, PES1, GEMIN5, PCM1, TYW1, ABHD10, TBKBP1, NEDD9, OLFM2, HSPA8, RILPL1, SBNO2, IDE, MCM3, PRKAR1A, HYCC2, CCDC71L, SKIC3, S1PR1, XPOT, ALOX5AP, CCT4, CDK14, ARSA, ULK1, WDR11, TBC1D4, TC2N, MPHOSPH9, STK32C, AGPS, NLRP6, STRBP, SNX30, LMNB1, GALNS, TMCC3, DNAH17, ZBP1, MRPL24, P3H1, AKR1A1, CCDC88A, FLNB, DDX31, PPP1R3D, PRDX6, RBP7, PTER, VPS51, ST3GAL5, RASGRF2, SLA, DDX21, NMT1, CYBB, LPXN, ARSG, VDR, TIMMDC1, ACSF2, ARL6IP4, TTC3, RPL37A, RAB36, MANSC1, INPP5B, NUP155, CBS, TBC1D12, MMP9, DDX19A, MLF2, BASP1, AK2, CD40LG, ATP2C1, VEZT, PANK3, ZDHHC18, CBR1, CEBPZOS, HCFC2, STARD3, GLUD1, NTNG2, URGCP, RPL3, CCR3, NABP1, PFDN4, CDK5R1, FPR2, GTPBP4, SH3BP5L, SLC11A1, TREML2, EXOC4, TUFM, ATP2C2, ETS2, GATC, CYSTM1, TNPO3, TP53I11, RPS4X, RWDD2A, PCYOX1L, CAMK1, ITGA6, SMPD3, RPL15, RAB24, RUFY3, VPS9D1, MGAT4A, UHRF2, ABHD5, YBX1, VPS35, PGM3, RPL14, ANXA1, CDADC1, CHD9, CERS6, TOR1B, JMJD6, GLOD4, PER1, LPCAT3, GFER, TOR1A, CXCL16, POGK, ACTL6A, POLR1E, PPP1R15A, CCT3, CD200R1, G3BP1, LIMK2, SLC25A3, HECTD1, TRUB2, DYNLT1, SEL1L3, SFXN5, IFITM2, NAMPT, AMN1, EIF2S1, SYTL3, RPL19, MTG2, TUBE1, HP1BP3, RAB27A, ZIK1, CKAP4, MXD1, ZBTB11, MATR3, TMX4, NECAP2, LAT2, COG2, IER5, ZNF239, SLC35E3, ANKRD22, CEBPG, CD9, FARSB, UBQLN1, UQCRC1, EEF2, QTGAL, FUT8, CYB5B, COA6, CRISPLD2, DNAJA3, GPR35, LONRF1, ELP2, UBE3A, ZNF740, NUCKS1, CAND1, TAF4B, IER3, ALDH3A2, HSPH1, BCL6, MYBPC3, ECHDC3, OXSM, CDKL5, BOD1, GOLGA7, ADCY4, ARID5A, ATPAF1, PNP, UFL1, GPR141, ZBTB24, PCBD1, ANXA3, BCL9, SLC26A8, CDA, PGD, ZBTB14, CA4, MSI2, IQGAP2, ABHD6, PRKD3, CANX, TADA2B, APPL1, INPP4A, NR4A1, PDCD2, CANT1, UBN1, HNRNPH3, NOA1, RNH1, DDX47, IRF2BPL, ATRN, ELF1, CNOT2, STT3B, TIMM21, SDAD1, SLC25A44, TMEM192, ADAM9, LIPA, PRDM5, UBE2Q2, PDP1, PTDSS1, TYW3, ABCC5, CAMSAP1, CHMP2A, NHSL1, ARID3A, STX5, LFNG, YWHAG, STT3A, ALKBH8, KCTD15, LETMD1, TUBA4A, RANBP2, GMCL1, LACC1, SRA1, RPS28, UFC1, CD55, SELL, LRPPRC, PUS7, FUCA1, DYRK2, USP11, EPHA1, KLHL36, INPP4B, CUL1, RPL10A, ACAT1, WDR75, CAPN15, CSDE1, BCKDK, BRWD1, SIT1, IRF2BP2, GCA, HSP90AB1, EFTUD2, RPS11, SART3, CYTH2, ACSL1, ZNF146, FOLR3, XRCC6, TMEM45B, CRISP3, BMAL1, RALGDS, USPL1, SAT1, SRPRB, LILRA5, SESN2, GTF3A, ATG2A, PRPF6, VIPR2, EIF4B, SFXN4, ASRGL1, WAS, SMAD5, GBA1, RPL12, API5, MBD3, KNTC1, SMC6, MAPK14, ZBTB42, BTK, MGA, WDR3, NQO2, TMEM242, LRG1, NRIP1, SLC38A7, BIRC6, KTN1, OSM, ITGAV, CCT5, QPCT, THBD, SWAP70, MAPKAPK2, CEP350, SERPINB6, CTSC, TP53INP2, TRAF3, FBXW2, CD84, PPAT, TDP1, PTP4A2, TRAM1, KLF9, CSRNP1, CNPY4, RFX5, MRPS16, PARG, AZIN1, LEO1, DDX24, POLE3, BEST1, MAPKAP1, ACTMAP, CEBPD, HDAC1, SCO1, CARD9, LMTK2, SERPINB1, THUMPD1, SLC22A15, NISCH, CSGALNACT2, TP53RK, ATR, ATP8B2, RRP7A, GIMAP8, MCCC1, ISOC2, XPO4, CSNK2A1, TSHZ3, NCBP1, UTP20, UBXN2B, KLHL42, FLOT1, CLEC4D, RPS23, TMED10, ZMYM4, ZBTB10, FGD2, GORAB, LDHB, CLINT1, AHCYL2, PGS1, ELL2, AHR, DENND4A, TAF1B, RPS19, TNF

Column: Table_5.xlsx-Supplementary_Table_5-Supplementary_Table_5
Caption: Click here for additional data file
Genes (29): CPNE2, FPR1, AK2, FPR2, IL1R2, RAB7A, OSM, MGAM, SAMSN1, S100A8, FOS, MMP25, MMP9, MXD1, PLAUR, HDC, CLEC4E, CHD9, MCEMP1, ATXN10, CCDC50, CERS6, SBNO2, CRISPLD2, MGA, PPP1R3B, HLX, ARID5A, LMNB1
